Gene lists read by software from the paper's tables and supplementary files (Rummagene). Names were converted to human gene symbols, whatever the organism studied; row order is not kept.

Genes (177): ABL2 ACP2 ADAR ADCY3 ADD1 AK2 ALG1 ANGPTL4 ANTXR1 ATF6 ATN1 ATP7A ATP7B BBS5 BCOR BICD2 BMS1 BRPF1 CALM2 CALR CBX2 CCDC88A CD44 CDK13 CDK5RAP2 CHD1 CHMP1A CHMP4B CLP1 CLPB CNNM2 COL18A1 COL5A1 COL5A2 CSNK1D CTSD DCAF8 DCHS1 DNAJB6 DNAJC21 DNM1L DYRK1A DYRK1B EGLN1 EHMT1 EIF2B1 EIF4G1 ELAC2 EMC1 EPAS1 EPHB2 EPHB4 EXOSC2 FGA FGFR1 FYCO1 GBA1 GIGYF2 GJA1 GLB1 GLI2 GLIS3 GLUL GPX1 GYPC HCFC1 HERC2 HIP1 HMBS HNF1A HNF1B HSPG2 HTRA1 HUWE1 ICAM1 INPP5E IRS2 KAT6A KAT6B KCTD1 KCTD17 KDM5C LAMC3 LAMTOR2 LDLRAP1 LIFR LRP5 LRP6 LRPAP1 MED13L MSN MUC1 NEU1 NF1 NHERF1 NIPBL NKX2-5 NOTCH2 NPC1 NQO1 NR2F1 NR2F2 NRG1 NSD1 NUMA1 OCLN OGG1 PAFAH1B1 PCNT PDGFB PER2 PEX13 PEX14 PFN1 PICALM PIK3CD PLD3 PNPLA6 POLR1D POMGNT1 PRKCSH PSAP PTDSS1 PYCR1 PYCR2 QRICH1 RAI1 RERE RFX5 ROR1 ROR2 SERPINF1 SIK1 SLC11A2 SLC16A1 SLC25A3 SLC2A1 SMPD1 SOS1 SOX2 SPARC SPTBN2 STK11 STRADA STXBP2 SUFU SYNGAP1 TACO1 TAP2 TAPBP TELO2 TFE3 TIMM8A TIRAP TJP2 TRIO TSC1 TSEN54 TUBB3 UBTF UVSSA VCAN VHL VKORC1 VPS11 VPS33A VPS53 WAC WDR62 WFS1 WNK1 WNT5A YARS1 ZBTB18 ZIC2 ZNF513 ZNF687
Column: pcbi.1006663.s007.xlsx-alldisgene-Gene
Caption: found 308 phenotypes associated with 177 m6A-regulated genes according to OMIM phenotype-disease relationship record (**S1 File**)  OMIM diseases related to m6A-regulated genes.(XLSX)  Click here for additional data file

Paper: PMC6331136
